Source: Rummagene, which extracts columns of genes from supplementary tables. Genes are given as human symbols even where the study used another organism, and not in the table's order.

Genes (6): GSDME CHMP3 CYCS AIM2 NLRP9 NOD2
Column: ao2c04212.nxml--Unnamed_0
Caption: was performed by Sangon Biotech (Shanghai, China). The employed primer sequences are presented in **Table 1**  Employed Primer SequencesCYCSAIM2NLRP9NOD2CHMP3GSDME

Paper: PMC9521030
